Paper: PMC11876384
Source: Rummagene, which extracts columns of genes from supplementary tables. Genes are given as human symbols even where the study used another organism, and not in the table's order.

Column: fgene-16-1476092.nxml-TABLE_1-Gene_name
Genes (9): ACSL6, CCDC78, CD177, CLDN11, GAPDH, KCNJ14, PBX4, PLIN1, RAB36
